Paper: PMC10061293
Source: Rummagene, which extracts columns of genes from supplementary tables. Genes are given as human symbols even where the study used another organism, and not in the table's order.

Column: MOL2-17-598-s001.docx-1-ACVR2A
Caption: of imaging or biopsy confirming recurrence and/or metastasis. Patient demographics are listed in Table **S1**  Fig. S1. The top 10 significantly mutated genes in each breast cancer subtype. Fig. S2. Comparing mutation frequency with published datasets for each breast cancer subtype. Fig. S3. Hotspot mutations in top mutated genes. Fig. S4. Analytical performance of ctDNA detection assay. Table S1. Patient demographics. Table S2. List of 95 targeted genes. Table S3. Actionable alterations and OncoKB™ therapeutic level of evidence. Table S4. Frequency of hotspot mutations in top mutated genes among different cohorts  Click here for additional data file
Genes (19): AFF3, AKT1, ALK, AMER1, APC, AR, ARID1A, ARID1B, ARID2, ATM, ATR, AXIN1, BCOR, BRAF, BRCA1, BRCA2, CAMTA1, CASP8, CDH1

Column: MOL2-17-598-s001.docx-1-CDKN2A
Genes (19): CREBBP, CTNNB1, DDR2, DICER1, DNMT3A, EGFR, EP300, ERBB2, ERBB3, ERBB4, ERCC2, ESR1, FAT1, FAT4, FBXW7, FGFR3, FHIT, FOXA1, FOXP1

Column: MOL2-17-598-s001.docx-1-GATA3
Genes (19): GNAS, GPC3, GPHN, GRIN2A, HLA-A, HRAS, IDH1, KDM6A, KEAP1, KMT2A, KMT2C, KMT2D, KRAS, LRP1B, MAP3K1, MET, NCOR1, NCOR2, NF1

Column: MOL2-17-598-s001.docx-1-NFE2L2
Genes (19): NOTCH1, NOTCH2, NRAS, NSD1, NTRK3, PDE4DIP, PIK3CA, PIK3R1, PREX2, PTEN, PTPN13, PTPRB, PTPRT, RAD51B, RB1, RBM10, RNF213, RNF43, RSPO2

Column: MOL2-17-598-s001.docx-1-SETD2
Genes (14): SMAD4, SMARCA4, SPOP, STAG2, STK11, TBX3, TCF7L2, TP53, TRRAP, TSC1, TSC2, TSHR, ZFHX3, ZNF521

Column: MOL2-17-598-s001.docx-2-Gene
Genes (18): AKT1, ARID1A, BRAF, BRCA1, BRCA2, CDK12, CDKN2A, ERBB2, ESR1, KRAS, MET, MTOR, NF1, NRG1, NTRK1, NTRK3, PIK3CA, PTEN

Column: MOL2-17-598-s002.xlsx-SupTable_S5_Variants_in_FFPE-Hugo_Symbol
Caption: all other cohorts (9.8–19.1%). The list of all identified variants is provided in Table **S5**  Table S5. List of all somatic variants detected in FFPE and plasma samples  Click here for additional data file
Genes (90): AFF3, AKT1, ALK, AMER1, APC, AR, ARID1A, ARID1B, ARID2, ATM, ATR, AXIN1, BCOR, BRAF, BRCA1, BRCA2, CAMTA1, CASP8, CDH1, CDKN2A, CREBBP, CTNNB1, DDR2, DICER1, DNMT3A, EGFR, EP300, ERBB2, ERBB3, ERBB4, ERCC2, ESR1, FAT1, FAT4, FBXW7, FGFR3, FHIT, FOXA1, FOXP1, GATA3, GNAS, GPC3, GPHN, GRIN2A, HRAS, IDH1, KDM6A, KEAP1, KMT2A, KMT2C, KMT2D, LRP1B, MAP3K1, MET, NCOR1, NCOR2, NF1, NFE2L2, NOTCH1, NOTCH2, NRAS, NSD1, NTRK3, PDE4DIP, PIK3CA, PIK3R1, PREX2, PTEN, PTPN13, PTPRB, PTPRT, RAD51B, RB1, RBM10, RNF213, RNF43, RSPO2, SETD2, SMAD4, SMARCA4, SPOP, STAG2, TBX3, TCF7L2, TP53, TRRAP, TSC1, TSC2, ZFHX3, ZNF521

Column: MOL2-17-598-s002.xlsx-SupTable_S5_Variants_in_cfDNA-Genes
Genes (42): AKT1, APC, ATM, ATR, AXIN1, BCOR, BRAF, BRCA1, CDH1, CREBBP, DICER1, ERBB2, ERBB3, ESR1, FAT1, FAT4, FBXW7, GATA3, GRIN2A, KDM6A, KMT2C, MAP3K1, NCOR1, NCOR2, NF1, NOTCH2, NRAS, NSD1, PDE4DIP, PIK3CA, PTEN, PTPN13, RB1, RBM10, RNF213, SETD2, STAG2, TBX3, TP53, TRRAP, ZFHX3, ZNF521
